Paper: PMC11406188
Gene lists read by software from the paper's tables and supplementary files (Rummagene). Names were converted to human gene symbols, whatever the organism studied; row order is not kept.

Column: mmc2.xlsx-HARs_-_TF_motif_enrichment-P-values_were_calculated_using_the_hypergeometric_test_and_adjusted_with_the_Benjamini-Hochberg_correction_See_STAR_Methods_for_full_details; mmc2.xlsx-VEs_-_TF_motif_enrichment-P-values_were_calculated_using_the_hypergeometric_test_and_adjusted_with_the_Benjamini-Hochberg_correction_See_STAR_Methods_for_full_details; mmc2.xlsx-CNEs_-_TF_motif_enrichment-P-values_were_calculated_using_the_hypergeometric_test_and_adjusted_with_the_Benjamini-Hochberg_correction_See_STAR_Methods_for_full_details
Genes (701): PKNOX2, SRY, SIX1, SOX8, TBX6, MEIS1, BARHL2, EOMES, HOXB7, KLF6, HNF4A, KLF3, HOXA6, SOX17, FOXA1, MEOX1, TCF4, GMEB1, OVOL2, TFAP4, BHLHE41, CREB1, SOHLH2, SCRT2, SREBF1, CEBPE, GATA2, TWIST1, FOXK2, SOX5, STAT1, NEUROD2, TFEC, STAT5A, ALX1, ETV5, FOXH1, TCF7L2, FOXG1, YY1, TBX18, DLX4, TP53, GSC2, PLAG1, SOX1, HES6, GCM1, ONECUT1, HSF2, NOTO, IRF1, ZBTB12, STAT4, GLI1, ZBTB18, MYOD1, HAND2, ETV3, CREM, PRDM4, SP5, MEF2A, ELK1, NR2F1, DMRTC2, RELA, DLX5, POU3F1, NFIX, GSX2, NFATC2, POU5F1B, HOXA10, FOXL1, INSM1, HNF4G, NKX2-1, TCF21, PPARD, RARA, POU6F1, SIX3, ZNF410, PBX3, ZSCAN31, ARID3B, MNT, PROP1, PLAGL1, JUNB, HOXB13, ZNF417, POU2F3, ISX, ZNF707, TCF7, LBX2, PHOX2B, SATB1, NFKB2, HOXD8, NKX6-1, LMX1B, WT1, GFI1, HOXC11, STAT2, HOXC12, IRF6, CEBPG, HOXB6, BCL6B, HOXD9, TFE3, NOBOX, ZNF341, RELB, RFX3, CEBPD, BACH2, HINFP, DPRX, GRHL1, HOXB3, HOXD3, LHX8, ZNF274, ZNF680, HIC2, BSX, POU2F2, ZNF423, HEY1, PRRX1, BATF3, SHOX2, TBX19, MEIS3, ZNF708, LBX1, ZBTB7C, SP9, HIF1A, NEUROG1, NR1I2, ZNF8, IRF9, NFYB, JDP2, ESX1, NR3C2, ZNF816, YY2, BCL11B, PRDM5, PKNOX1, OLIG1, GBX2, POU1F1, ZKSCAN3, E2F7, TFDP1, PAX3, TEF, FOS, POU3F2, NR1D2, HOXC9, NR5A2, SIX2, KLF9, CUX2, FOSL1, HOXD4, STAT6, MLXIP, IKZF3, PITX3, MTF1, ZNF684, RBPJ, TP63, SRF, TCF7L1, FIGLA, ZNF75D, BACH1, SP8, NFATC1, ZNF24, HNF1A, NFATC4, SMAD5, ATF3, ELF5, DMBX1, MZF1, OLIG2, ZSCAN4, TCF12, FERD3L, CTCFL, CREB3L2, TEAD3, RREB1, BARX2, SREBF2, REL, ATF2, FOXC1, SOX2, FOXF1, NR5A1, TFAP2B, BHLHE22, ZNF460, ISL1, ASCL2, MYBL1, TBX5, HOXA13, RXRA, ZNF692, HES5, RUNX2, NFKB1, RUNX3, ETV6, FOXA3, ETV2, CTCF, OTX1, POU4F3, NKX6-2, HMX3, FOXL2, MECOM, EHF, CREB5, MYF5, FOXF2, E2F4, FOXO6, HOXB8, TEAD2, PHOX2A, MXI1, NR2E1, TRPS1, SOX6, ZNF282, ALX3, KLF1, CDX1, CEBPB, ZNF652, STAT5B, HSF4, RORC, ETV7, ZNF528, KLF15, FOXN3, PRDM15, DLX2, RARG, KLF12, DLX6, ASCL1, TBX3, KLF16, DLX3, ZSCAN29, LHX4, HMBOX1, ZNF418, ZKSCAN5, HES7, ZIC2, FOXK1, VAX1, ZNF701, OSR2, LHX2, PPARG, OTX2, HEY2, ZNF140, ZNF740, GRHL2, PBX2, ZKSCAN1, SPI1, DUXA, HESX1, ZEB1, KLF11, CREB3, MYOG, IKZF1, USF1, LMX1A, ELF3, EN2, NR4A2, BHLHA15, FOXD3, PATZ1, IRF8, TGIF2, NFE2L2, KLF10, ATF7, ZNF354A, NPAS2, SNAI1, MEF2D, MLX, FLI1, EBF1, RHOXF1, DMRT3, NFIA, MGA, SPIC, ZNF320, GATA4, ZNF148, THAP11, ZBTB7B, SOX10, RBPJL, BATF, GLIS1, ZNF582, VENTX, ZBTB7A, MNX1, NR2F2, OSR1, ZNF682, PRRX2, ELK4, POU2F1, ZBTB33, MAFA, LIN54, BARHL1, E2F8, ZNF610, REST, VSX1, MAFK, TGIF2LY, TFCP2, BARX1, KLF2, ZNF384, ZBTB26, SNAI3, PDX1, NR2C2, NR2E3, CREB3L4, GATA1, TFEB, IRF3, E2F6, FOXD1, RAX, PAX2, ZNF784, RORB, FOSL2, ZNF574, ETV4, FOXC2, MYC, LHX5, PRDM14, BHLHE40, ELF4, NRF1, HOXC8, VSX2, OVOL1, TFAP2E, HOXD13, MSC, ZBED2, PLAGL2, GLIS3, MAF, RXRG, ONECUT3, ZNF382, E2F1, THAP1, SP4, FOXA2, DLX1, ZNF530, ARNT2, ZBED1, HOXA2, ETS2, SHOX, ZNF135, RFX7, EN1, ZBTB14, RFX2, NFYC, HOXB5, LHX6, SNAI2, ZNF211, PTF1A, PRDM1, HMX2, TBX4, VDR, SMAD4, POU4F1, KLF14, RXRB, IRF7, ZFP57, CUX1, ZNF85, RFX4, MLXIPL, CDX2, TBX21, FOXO1, ISL2, E2F3, KLF13, ZNF343, PAX6, HOXA11, ZBTB6, NFATC3, ELK3, HOXB4, GBX1, SOX13, OLIG3, TBX2, HOXA1, ELF2, SOX14, MSX2, LEF1, ZNF669, DBP, GLI3, NFE2, SOX4, ZNF189, SOX11, LHX9, NKX3-2, EVX1, CEBPA, RARB, ARID5A, GATA6, EGR4, SOX9, FOXJ3, ZNF675, EGR2, NKX2-4, FOXO4, PRDM9, EBF3, ATF1, NFIB, MYF6, CREB3L1, MAFF, ALX4, FEV, GLIS2, TLX2, DMRT1, ZNF214, ZFX, FOXE1, MYCN, TGIF1, ZIC5, NKX2-8, ESR2, TP73, PBX1, TEAD4, KLF7, MYBL2, HOXD11, ESRRA, PITX2, POU5F1, NR6A1, FOXP1, HOXD10, FOXP2, RFX5, HOXA7, UNCX, RFX6, HMX1, ATOH1, NR2C1, ESR1, PAX7, ESRRB, ZIC3, KLF4, VEZF1, DMRTA2, PAX1, NKX2-5, NRL, NR1H4, FOXP3, ESRRG, GABPA, TBP, BNC2, VAX2, GLI2, TBX20, GMEB2, NKX2-3, EMX2, MIXL1, PAX4, SOX15, ZNF143, HES2, HOXA4, NKX3-1, JUN, SOX3, GFI1B, NFYA, ZNF768, EGR3, BMAL1, THRB, TFCP2L1, NHLH2, IRF2, EGR1, NPAS4, KLF17, ONECUT2, NFIL3, ERG, FOXD2, HOXB9, HLF, LHX3, ZNF549, STAT3, MAZ, POU4F2, AR, ATF6, NR2F6, SP2, ZFP42, GSC, USF2, TFAP2A, TBX15, ATF4, HOXD12, SOX21, ZNF263, ELF1, IRF5, ARX, ZNF16, NR4A1, FOXQ1, PROX1, DRGX, ZNF331, SP1, ZNF324, ZBTB32, KLF5, NR1H2, ZFP14, TBXT, ZNF317, GATA3, RAX2, IRF4, TBX1, HOXC13, NFIC, THRA, ZNF416, ZIC4, RORA, MSX1, HES1, ERF, MAFB, SOX12, CLOCK, POU3F3, MEF2C, TEAD1, PAX5, ZNF454, ZNF136, MEIS2, ZNF93, LHX1, NKX2-2, SOX18, GCM2, SMAD2, JUND, E2F2, HIC1, MITF, FOXB1, NFAT5, HOXA9, ARGFX, NR1I3, EMX1, ZNF76, MEF2B, HSF1, FOXI1, NKX6-3, ZIC1, TCF3, FOXJ2, EVX2, HNF1B, BHLHE23, NR3C1, MSANTD3, TCFL5, ETV1, ZNF667, PITX1, POU3F4, HOXC4, DUX4, HOXC10, ZNF449, EBF2, XBP1, GSX1, MAX, MAFG, TGIF2LX, MEOX2, BCL6, SIX4, SP3, SPDEF, HOXB2, NEUROG2, RFX1, POU6F2, CDX4, SPZ1, ATOH7, PAX9, NHLH1, SMAD3, GATA5, DMRTA1, NEUROD1, MSGN1, SPIB, TFAP2C, CRX, ETS1, ZNF281, SCRT1, ZNF257, RUNX1, TWIST2, NR1D1, FOXO3, ZIM3, MYB, HOXA5, TBR1

Column: mmc3.xlsx-DeepSEA_TF-TF
Genes (125): FOSL1, HDAC6, SAP30, SIN3A, HNF4G, HMGN3, NFYA, ZBTB7A, ZNF263, IRF3, EBF1, GATA1, TFAP2A, ELK1, NFATC1, ZKSCAN1, TEAD4, TBL1XR1, USF2, SMC3, FOXA1, HDAC2, BHLHE40, BATF, NFIC, SIRT6, ETS1, FOXM1, EP300, JUN, NR2F2, TCF12, EZH2, RUNX3, SUZ12, STAT2, IKZF1, SREBF1, NFE2, RCOR1, ATF3, RBBP5, SMARCC1, FOXA2, IRF1, YY1, NFYB, SP1, POU2F2, ZBTB33, MAZ, SPI1, TRIM28, SIX5, TCF3, HNF4A, SMARCC2, GATA2, TCF7L2, FOXP2, FOSL2, CEBPB, BRCA1, STAT5A, CHD2, E2F1, STAT3, CHD1, CEBPD, BCL11A, RFX5, STAT1, SETDB1, POU5F1, E2F6, THAP1, PHF8, BCLAF1, CTCFL, TAF1, POLR3A, MYBL2, SP4, ZEB1, UBTF, PML, HSF1, MYC, ATF1, PRDM1, ZNF274, PPARGC1A, BRF1, SRF, MTA3, TAF7, ELK4, CREB1, NANOG, CBX3, E2F4, ZNF217, MBD4, USF1, HDAC1, IRF4, SP2, ELF1, ARID3A, KDM5B, TBP, MEF2A, NR2C2, ATF2, REST, CTCF, ZZZ3, WRNIP1, BDP1, GTF2F1, BCL3, GTF2B, CCNT2, RXRA, MEF2C

Column: mmc5.xlsx-motifbreakR-Unnamed_4
Genes (34): ZNF652, EGR4, ZKSCAN1, PRDM9, EGR3, SP8, SP9, RREB1, KLF17, ZNF135, MEIS1, MAZ, SPIC, ZFP14, ZNF740, IRF2, KLF10, SP2, ZNF148, ZNF281, RUNX3, KLF14, PATZ1, ZNF707, ZNF701, ZNF257, EGR1, KLF11, KLF9, BACH2, ZNF324, KLF16, ZNF530, SP3
